Paper: PMC6354082
Gene lists read by software from the paper's tables and supplementary files (Rummagene). Names were converted to human gene symbols, whatever the organism studied; row order is not kept.

Column: js.2018-00363.nxml--Gene_Locus
Caption: and latitude and that have been shown to function in BAT/NST are highlighted in **Table 1**  Genetic Variants Associated With Latitude, Obesity, and BAT ThermogenesisUCP1PRDM16THADAADRB3TBX15/Wars2TRIB2
Genes (5): ADRB3, PRDM16, THADA, TRIB2, UCP1
